Paper: PMC9549494
Gene lists read by software from the paper's tables and supplementary files (Rummagene). Names were converted to human gene symbols, whatever the organism studied; row order is not kept.

Column: JCMM-26-4959.nxml--Name
Caption: the TCGA Cohort two, we were able to identify 217 pathways for HER2 and 1**4**  The 68 PPI network ranked by degree methodSKP2CHEK2INSH2AFXCREB1PGRE2F1RPS27ABCL2L11IL6CCNE2RAD51AKT2AURKBUBCCYCSNPM1UBBTSC2ARID1ABMI1UBA52MLH1MSH2CDKN2BSMARCB1HDAC6YAP1KMT2CRICTORRPTORRRM2RHEBWWOX
Genes (34): KRAS, CCNA2, NOTCH1, HDAC1, CDK4, MYC, AKT1, PARP1, CTNNB1, EZH2, AR, RB1, MDM2, FOXO3, SMAD4, CDKN1A, MAPK1, CDKN2A, CDKN1B, ERBB2, ATM, EGFR, ABL1, CCNE1, CCNB1, VEGFA, TP53, FOXO1, BRCA1, ESR1, JUN, PTEN, MAPK3, MTOR

Column: JCMM-26-4959.nxml--Name_1
Genes (34): UBC, BCL2L11, MLH1, BMI1, INS, ARID1A, RHEB, CCNE2, KMT2C, CREB1, CDKN2B, CYCS, MSH2, WWOX, UBB, NPM1, E2F1, RPTOR, PGR, AURKB, SKP2, HDAC6, RICTOR, SMARCB1, IL6, UBA52, RPS27A, RRM2, TSC2, CHEK2, YAP1, RAD51, H2AX, AKT2

Column: JCMM-26-4959-s001.xlsx-Supplementary_Table_3-Unnamed_2
Caption: originally from Bladder Cancer (TCGA, Cell 2017) 34 and can be found in Table **S1**  Table S1–S5  Click here for additional data file
Genes (68): ABL1, CCNE1, CCNB1, VEGFA, CCNE2, KRAS, ARID1A, BMI1, UBB, CCNA2, MDM2, FOXO1, BRCA1, CREB1, HDAC1, AKT1, SMAD4, CDKN2A, MSH2, CDKN1B, AR, MLH1, MAPK3, CTNNB1, CDKN1A, RPTOR, IL6, TSC2, CDKN2B, UBC, ESR1, KMT2C, AURKB, BCL2L11, AKT2, INS, RHEB, YAP1, NPM1, ERBB2, CHEK2, ATM, RAD51, CYCS, PARP1, RICTOR, FOXO3, H2AX, SMARCB1, MAPK1, WWOX, EGFR, NOTCH1, PTEN, TP53, PGR, HDAC6, RPS27A, RRM2, MYC, E2F1, SKP2, MTOR, CDK4, JUN, UBA52, RB1, EZH2
